Source: Rummagene, which extracts columns of genes from supplementary tables. Genes are given as human symbols even where the study used another organism, and not in the table's order.

Genes (7): C5 CCN2 CCR5 CD6 IL6 IL6R VEGFA
Column: ijbsv17p1486.nxml--Target
Caption: Host factors involved in the life cycle of SARS-CoV-**2**  Anti-host monoclonal antibodies for COVID-19 treatment at or after phase 3 trialsIL-6RCD6C5IL-6GM-CSF receptorGM-CSFIL-1βCCR5IFN gammaVEGFC5aCCN2

Paper: PMC8071770
